Gene lists read by software from the paper's tables and supplementary files (Rummagene). Names were converted to human gene symbols, whatever the organism studied; row order is not kept.

Genes (294): PLA2G4E, HGF, EFNA2, CACNA1A, GNA12, FGF10, EFNA4, MAPK8, GADD45G, PDGFA, RAC3, PLA2G4B, RASGRP3, CACNA1D, MAP4K2, RPS6KA4, DUSP2, STMN1, MAP2K6, CACNG8, PLA2G4A, FGF21, MAP3K12, TRAF6, FGF1, FLT1, AKT1, EFNA1, PPP3CB, MAP3K5, KITLG, ERBB3, CACNG7, MRAS, CACNB1, VEGFD, FGF19, NTF4, JUN, TAB2, IL1B, PLA2G4C, TAOK2, FGF16, NFATC1, RASGRP4, MAP2K7, PDGFD, TEK, ELK4, FLT3, MECOM, MAPK10, PAK2, INSR, MET, DUSP6, MAPK9, AKT2, RAP1B, HSPA8, TAB1, PDGFRA, VEGFC, NLK, CRKL, MAPK8IP2, RAPGEF2, DUSP5, HRAS, PPP3R1, NTRK1, EREG, FLNC, PDGFB, LAMTOR3, KIT, CDC42, DUSP10, ANGPT1, GNG12, PTPN7, MAP4K3, MAX, IRAK1, CSF1R, ANGPT4, CACNA1H, IRAK4, NRAS, MKNK1, PPP3R2, ATF2, MAPK3, TRADD, RAC2, MAPK13, RAF1, MKNK2, DUSP1, FGFR1, BDNF, FGFR2, RPS6KA3, PRKCA, CACNG2, TGFB1, RPS6KA6, FLT3LG, IL1R1, RASGRF2, MAP3K1, MAP3K11, HSPA1B, GADD45A, IGF2, CACNB2, VEGFB, MAPK7, IL1A, DUSP4, PTPN5, RRAS2, PPM1A, CDC25B, CACNG3, NF1, HSPA6, JMJD7-PLA2G4B, RPS6KA2, RELB, MAP3K14, KDR, MAP3K8, MAP3K4, STK3, TGFB3, CACNG4, SOS2, CACNG6, PPP3CC, DUSP7, MYC, MAPK12, BRAF, DDIT3, TGFA, TAOK1, PRKCB, RASA2, IGF1R, MAP3K7, CACNA2D3, FGF4, ATF4, DAXX, MAP3K13, GRB2, CACNA2D4, CSF1, TNFRSF1A, DUSP8, ECSIT, PDGFC, TP53, ARRB2, RAP1A, FGF9, FLNB, RPS6KA1, PDGFRB, PAK1, MAP3K20, MAP3K6, MAPK14, HSPA1L, MAP3K3, INS, RAC1, TRAF2, FASLG, TGFBR2, MAP4K1, FGF5, EGF, TNF, MAP2K5, MAPKAPK5, RPS6KA5, FGF18, FGFR4, CACNA1E, AKT3, EFNA3, ARRB1, MAPK11, FGF7, FGF8, PPP5C, PGF, CACNA1F, CACNB4, ANGPT2, GADD45B, TAOK3, NR4A1, PPP3CA, HSPA1A, FGF3, FOS, NFKB2, EPHA2, STK4, PTPRR, PRKACG, SRF, CACNA2D2, AREG, TGFB2, CRK, MAP4K4, HSPB1, NTRK2, NFKB1, MAPKAPK2, FGF23, PPM1B, CACNB3, RASGRF1, FGF2, PLA2G4D, PRKCG, MAP2K4, MAP2K1, MAP3K2, RRAS, FGFR3, CACNA1G, IKBKB, RELA, HSPA2, FGF20, MAPK8IP1, EGFR, FLT4, EFNA5, MAPK1, CACNA1I, NGF, PRKACA, IGF1, JUND, CASP3, CD14, VEGFA, MAP2K3, MEF2C, NGFR, MYD88, CACNA1B, NFATC3, DUSP3, CHUK, PLA2G4F, MAPT, RASGRP2, FGF6, NTF3, SOS1, ARAF, FGF17, KRAS, FLNA, CACNA1S, CACNG5, IKBKG, MAPK8IP3, DUSP16, DUSP9, PRKACB, CACNA2D1, ERBB4, MAP2K2, RASGRP1, MAPKAPK3, RASA1, CACNA1C, ERBB2, TGFBR1, FGF22, CACNG1, ELK1, IL1RAP, FAS
Column: ppat.1012555.s016.xlsx-Signal_transduction-MAPK_signaling_pathway

Genes (996): CCNE2, FNIP1, FOXO1, KCNMA1, PIK3C3, MYLK4, RALGDS, CCN2, TRPC6, CSF3R, TEK, KRAS, ADRB1, IL1R1, PPP2R5D, PDGFRB, IFNA10, PLA2G12B, MET, FLNB, PFN1, LAMA4, PIK3AP1, STAT3, GTF2IRD1, NGFR, EDNRA, GNAI1, EFNA5, PPP2CA, HSP90B1, ADCY10, LAMTOR2, RASGRP4, HSPA8, DUSP10, ATP2B4, CALML3, CAT, NRAS, ATP1B2, GYS2, GNGT1, PFN2, JUN, THBS3, PPP2R2A, CSNK1E, PLAT, GADD45B, ITGB2, SKP2, YWHAE, PRLR, OPRD1, SMAD4, PTPN5, COL9A3, MAPKAPK3, GNB3, BUB1B-PAK6, DUSP9, LPIN1, RPTOR, TGFB1, PRKAA1, BCL2, IFNA8, TRAF2, CACNG2, CREB3, SLC25A31, PLA2G4B, CACNG1, RALGAPB, ATP6V1G2, MAP3K2, EIF4EBP1, CSF3, RPS6KB1, IL3, SGK1, LPAR6, PPM1B, MAPKAP1, FGF6, GNAQ, NFKB2, LAMTOR1, LAMA5, ADRB2, MEF2C, THBS2, TGFBR2, ATP1A2, HSPA1L, CACNA1H, PRKAA2, EGF, PRR5L, ECSIT, COL1A1, MEF2D, LRP6, RAP1B, TNXB, GAB2, SPHK2, WNT8B, GRIN2A, MAP2K2, MKNK2, RGS14, CD19, MAPKAPK5, SYK, LPAR2, MYLK3, FZD3, IL2RG, SRC, WNT3A, WNT1, ITGA6, FGF18, HOMER3, BECN2, NPPA, MAP3K14, PDGFRA, GUCY1B1, MAP2K1, PDE5A, CSF1, GH1, CALML4, GABARAPL1, PLA2G2C, RPS6, PLA2G6, PRKAG2, PLA2G4F, WNT8A, FZD5, PLAAT3, RAC3, APLNR, ADRA1B, SMAD2, SIPA1, ACTA2, IRS1, PPM1A, WNT10A, CDC37, CACNG8, IKBKG, FOXO3, AGTR1, LPAR4, SOS1, LAMB4, PRKCA, MAP3K5, GRB10, CDH1, ADCY9, CNR1, FGF23, TTI1, NTF4, LPIN3, NRF1, ITGA2B, RAP1GAP, NPRL2, COL6A2, F2R, PPP3R1, TAOK2, AKT1, COL4A5, VTN, MAGI2, FBXO25, CCND3, CNGA1, PKN1, TELO2, LCP2, PLA1A, GNG2, RASA1, CDK4, RASSF1, CHAD, ATM, EREG, DEPTOR, PIK3R2, MTOR, CCNG2, RASGRP1, IFNAR1, LIPE, NTF3, MAPK8IP1, RXRA, TLN1, PPP2R3A, MYLK, RASGRF2, EXOC2, BDKRB2, GHR, G6PC2, ITGAL, PDE3A, FGF9, RAPGEF4, ITGA9, CACNG3, JUND, ARF6, ETS2, MAP2K6, IFNB1, FZD4, SRF, SHOC2, EVL, IL3RA, CREB3L1, SPHK1, ADORA2A, ADORA3, TGFA, FNIP2, PIK3R3, DEPDC5, MAPK7, CACNA2D2, FGFR1, IFNAR2, PAK4, ADRA2C, BCL2L11, STRADA, FGF17, SHC2, GNGT2, G6PC3, FBXO32, ADCY3, PRKAG3, IFNA5, PLCB4, CREB1, DOCK4, FGF4, MAP1LC3C, SETD7, RPS6KA1, DDIT3, ITGA2, PLA2G12A, CREB5, WNT6, ACTG1, ARRB1, PTK2, ERBB3, ATP2A2, ELK4, EIF4E, RRAGB, GUCY1A1, LOC102723407, TLR2, SHC1, MAP3K7, KDR, COL6A3, ITGA3, RALGAPA2, GNG3, FZD10, VWF, MAP4K2, MAP2K7, RALA, LPAR1, PPP2R5A, CACNA1D, BRAP, FZD2, GNB4, LAMTOR3, RRAGD, PLA2G4C, IFNA1, AKT3, TCL1B, ITGA7, VDAC1, MYB, ADORA1, WDR24, PLK2, WNT16, PFN4, GNG7, MAPK8, CLIP1, FLNA, TBK1, SOD2, MAP3K1, RELN, IL2, ROCK1, IFNA16, GRIN1, ANGPT1, ATP6V1E2, WNT4, IL6R, MAPK8IP2, SLC8A3, HSPB1, SLC25A4, IFNA6, CALML6, CDC25B, CAB39, PDGFA, KIT, ITPR1, ATP2B1, MYD88, PIK3CB, ADCY1, ADRA1D, CCNE1, IL7R, MYL4, PLK4, G6PC1, SERPINE1, STMN1, SLC25A6, EDNRB, APLN, THBS4, WNT2B, LAMTOR5, DVL2, CACNB3, TAOK3, PPP1CB, MAP4K1, PPP2R2D, PLAAT2, ATF4, VDAC2, MAPKAPK2, PLCB2, YWHAH, PPP3CA, NPR2, FLCN, IFNA7, GNAI2, CALM3, CACNA1F, ADRA2A, MAPK12, ADRB3, BECN1, EIF4E2, PRKD3, VEGFD, RASA4, MAPK9, AFDN, HOMER2, BRAF, PLA2G2D, LAT, PRKACA, FOXG1, RRAGA, EPOR, PRKCE, ERBB4, NLK, ITGB4, CAB39L, PLD1, PRKAB2, ULK2, RALBP1, FPR1, JAG1, RAG1, PIK3R1, EFNA2, PLA2G2A, MAP2K4, PDGFD, NFATC3, ITGAM, RAP1A, VEGFA, GNB1, FGF1, PARD3, ENAH, ADCY2, SIPA1L3, BRCA1, RAB5B, CCNB3, WNT11, CCND2, GNAI3, MAP3K13, PRKCZ, TGFBR1, FZD7, EIF4E1B, IFNA17, MAP3K20, SLC3A2, RPS6KA2, RASA2, COL4A6, RYR2, IRAG1, WNT7B, S1PR4, ITGB5, ERBB2, CDKN1B, IGF2, TNR, GATA4, GUCY1A2, MAP4K3, AKT1S1, ITGB3, C8orf44-SGK3, PGF, FARP2, COL4A4, MAPK8IP3, S1PR1, NTRK2, WNT5B, CTNNB1, ZAP70, THBS1, TLN2, CHRM2, CCND1, FLNC, TAB2, RAPGEF3, CDK6, PDPK1, WNT3, CREB3L2, ELK1, PRMT1, ATP1A3, FZD1, RPS6KA3, ABL2, MKNK1, PARD6A, RICTOR, PLCB1, KCNMB4, WDR59, RAG2, MAP3K3, PLA2G4D, VEGFB, CTNND1, RRAGC, ATP6V1H, ANGPT4, ATP1B4, FOXO4, PPARGC1A, TNFRSF1A, ADRA2B, VAV3, LAMC2, BCL2L1, IBSP, ADCY5, GNG10, MAGI3, MAX, MAP3K11, CREB3L3, DUSP4, SLC9A1, CDKN2B, IFNA2, SYNGAP1, TCL1A, CASTOR1, RAPGEF2, MEF2A, CCNB1, CSH2, NOS3, PRKG1, NOS1, ABL1, CACNA1C, IL1A, PAK2, ATG12, FGF10, ATP1A1, RGL1, LAMA3, RHOA, CACNA1S, EGR1, CACNG4, CACNG5, DUSP7, IKBKB, PRKACB, FZD9, MEF2B, JAK1, IL2RB, COL4A2, GTF2I, TNC, MYL9, HOMER1, RAB5A, PPP2R1A, PPP2R5C, ATP2B2, MAP3K8, RASAL1, LAMB1, RASAL3, MDM2, AKT2, COMP, GABARAPL2, GRB2, MAP1LC3B2, TAOK1, MAPK14, MYC, MAPK10, ATP6V1C2, SHC4, DUSP8, IL4R, PRL, BCAR1, IFNA4, ITGB8, FN1, CALML5, CACNG6, BORCS8-MEF2B, FLT1, YWHAB, PDE3B, PPP2R3B, DUSP2, RAPGEF1, LAMB3, PRR5, BNIP3, ADORA2B, VAV2, PLA2G5, PPIF, FASLG, GADD45A, PPP3CB, FAS, PTPN11, IRS4, KRIT1, GNG12, KCNJ8, IL7, SGK3, KSR2, STK11, SGK2, SESN2, FLT4, ITGB6, TRADD, ATP2B3, NR4A1, RAF1, MAP3K6, GNB2, ITGA11, TGFB2, VAV1, INS, IL1RAP, GNG4, GH2, COL6A6, PPP1CC, LAMC1, PTEN, ITGB7, LRP5, COL4A1, MYL2, RASGRF1, MAP1LC3A, FGF16, RNF152, WNT7A, WNT10B, ATP1B3, PLK3, CRKL, MYH7, CACNA1E, CDKN1A, ATF2, PIK3R4, LAMB2, DUSP6, PPP3R2, PCK1, PLN, PHLPP1, PIK3CG, RPS6KA4, PARD6G, HGF, PPP1CA, TSC1, PRKCG, RALB, ATP6V1G3, ARAP3, GNG5, SOS2, ATP2A3, HTR7, DUSP1, RAB5C, ATP6V1B2, IGF1R, RRAS2, PAK5, IRAK1, EPHA2, PDGFB, FYB1, ATP1A4, CDC42, RASA3, SLC25A5, PRKCI, CASP9, GADD45G, TP53, MAP4K4, APBB1IP, NFATC1, IGF1, PLA2G2F, GNG13, MAP3K12, FGFR3, GNG8, IL1B, COL9A1, NF1, ADRA1A, SPP1, SIRT1, FGFR2, LAMA1, USP7, SEH1L, NOTCH3, CACNA1A, KSR1, PPP2R2B, ADCY6, NPR1, PRKAB1, EIF4B, CAMK4, PIK3R5, RELA, HSP90AA1, IL10, EFNA3, WNT9B, RGS2, LPAR3, DDIT4, PPP2R5B, GYS1, PAK1, HSPA2, ATP6V1B1, MYL3, MIOS, SIPA1L1, FGF21, PLCG1, ULK1, STRADB, HRAS, TBC1D7, PRKG2, ATF6B, DAXX, MAP2K5, COL6A5, CACNA1B, PDGFC, NTRK1, MAGI1, MRAS, F2RL3, IFNA13, FGFR4, RASGRP3, LAMC3, IFNA14, HSP90AB1, DRD2, GNAO1, IL6, YWHAZ, ATP6V1F, MAPK3, RAC2, FGF7, PPP2CB, CSH1, TPTEP2-CSNK1E, RALGAPA1, CASP3, ATP6V1G1, FGF8, YWHAQ, PHLPP2, PARD6B, KNG1, GNB5, ARRB2, RASA4B, DUSP3, SIPA1L2, RAPGEF6, GNA12, MAPK13, APELA, TGFB3, IRS2, NPPC, TNF, PPP3CC, INSR, TNFSF10, PKN3, ATP6V1D, FZD8, WNT9A, CACNB2, TLR4, CSF1R, RHEB, GNA13, MTCP1, MAPK11, PRKCB, DUSP5, REL, PRKAG1, CALM2, RBL2, LPAR5, PRKD2, PIK3R6, CNGB1, PIK3CA, FGF22, SLC7A5, MYH6, PPP2R3C, GRM1, NFATC2, SLC8A1, STK4, CASTOR2, PFN3, THEM4, NPPB, RAC1, BAD, EPO, PLA2G3, CD14, PPP5C, ITGAV, MLST8, NFKB1, TSC2, VEGFC, RELB, GRIN2B, COL2A1, ITGA4, KCNU1, FZD6, CACNA1I, SKAP1, MAP2K3, NPRL3, FLT3, ATP1B1, PTPN7, EGFR, FLT3LG, PPP2R1B, HDAC4, ITGA10, RASGRP2, CALM1, PAK3, COL1A2, RPS6KA5, RRAS, RPS6KB2, WNT5A, CACNA1G, DUSP16, STK3, ACTB, FOS, ATP6V1A, PLD2, PLK1, VASP, MAPK1, P2RY1, CREBBP, IL2RA, CACNB1, MYLK2, MAP3K4, KLF2, PLIN1, CRK, SLC38A9, JAK2, HSPA6, EFNA4, GABARAP, COL4A3, RASAL2, FGF5, PAK6, CRTC2, CACNB4, CACNG7, KCNMB2, SEC13, ATP2A1, GNG11, GNA11, MCL1, PTPRR, TIAM1, PKN2, ETS1, ITPR3, GAB1, ITGB1, PRKACG, LPIN2, PLA2G10, JMJD7-PLA2G4B, FGF3, AGAP2, MECOM, RYR1, GNAS, PLCG2, IFNA21, PLCB3, TFAM, ADCY8, CDKN2D, KCNMB1, ITGA5, CHUK, SLC2A4, CHRM1, CACNA2D1, ADCY7, TAB1, TNN, MAP1LC3B, SLC8A2, RIN1, PPP2R5E, ROCK2, ITPR2, ATP6V1E1, RAPGEF5, HSPA1B, ARAF, ATP6V1C1, PPP2R2C, ITGA8, PLA2G4E, AREG, PLCE1, PLA2G2E, OSM, IRAK4, NOS2, ID1, PLA2G4A, CCNB2, RPS6KA6, LAMA2, FGF2, ANGPT2, JAK3, KITLG, EP300, SHC3, PIK3CD, FGF20, PCK2, BCL6, ADCY4, CACNA2D3, PDE2A, PPP1R12A, DVL1, SMAD3, RGL2, RYR3, CDK2, TRAF6, KCNMB3, CREB3L4, UCP1, HSPA1A, GSK3B, NFATC4, WNT2, TBC1D7-LOC100130357, FOXO6, VDAC3, HDAC5, COL6A1, PLA2G1B, CACNA2D4, BDNF, NGF, OSMR, EFNA1, YWHAG, PRKD1, IL4, FGF19, LAMTOR4, MAPT, FXYD2, COL9A2, DVL3, RASSF5, ITGA1
Column: ppat.1012555.s016.xlsx-Signal_transduction-Total

Genes (225): CGAS, FAS, MAPK14, TP53, MDM2, MAPK12, RHOA, CDKN2A, PTGER3, CALML4, IFNA16, GNAI3, ADCY2, PRKACB, PPP3R1, PRKCB, BCAR1, PLCB1, CREB3L2, HLA-B, E2F3, IFNA1, CCL3, HLA-C, CCL3L3, CCR3, IFNA4, EGFR, SOS1, IL6R, PIK3CB, MAPK13, GNA12, TRAF2, PPP3CC, IFNA14, GNG3, GNG10, CRKL, RPS6KB2, IL1R1, MYC, MTOR, EIF4EBP1, PPP3CB, ROCK2, TBK1, IFNA2, ADCY9, IFNA6, GNAQ, SRC, BAX, ADCY5, B2M, GNAS, GNB2, BID, PDGFRA, CRK, RPS6KB1, GNB1, PTGER4, NFKBIA, IL1B, MAP2K1, ITPR2, IKBKG, NFKB1, STAT3, ATF6B, ITGAV, NRAS, ITPR1, CXCL12, RHEB, GNB4, ROCK1, CALML5, CASP9, ADCY1, PPP3CA, CALML6, PTGER2, CXCR2, GNAI1, PTK2B, CDK6, GNB3, TAP2, TNF, CXCL8, CALML3, GNAO1, RAC2, CREB3L4, KRAS, CALM3, RAC3, PTGS2, PIK3R1, GNA13, IFNA13, PRKACG, IL10RB, GNG4, HLA-G, PTK2, GNA11, NFATC3, AKT1, CREB3, IFNA5, E2F2, NFATC1, PTGER1, NFATC4, TRAF5, ARHGEF1, TSC2, CCND1, CALM2, GSK3B, GRB2, RB1, RELA, ITGB3, GNB5, CTNNB1, CCL4L1, CCL2, IRF3, CCR1, CCL3L1, CCR5, RAF1, ADCY4, PRKCA, GNG8, GNG12, MAP2K2, IFNB1, MAPK3, IL10RA, MAPK11, PDIA3, CYCS, IFNA17, GNGT2, PIK3CA, ADCY8, CDK4, IFNA7, RIPK1, PLCB2, PRKCG, GNGT1, TAPBP, ARHGEF12, ELK1, HLA-E, CASP3, GNG2, RAC1, CREB3L3, CHUK, IFNA21, FASLG, ADCY6, CCL5, TSC1, NFATC2, STING1, PPP3R2, PIK3CD, SP1, MAPK1, AKT2, CALR, CASP8, ADCY3, CREB3L1, GNG13, IKBKB, CALM1, JAK1, PXN, CREB1, VEGFA, IFNA8, PRKACA, TNFRSF1A, AKAP13, GNG7, E2F1, ATF4, ATF2, BAK1, ARHGEF11, SOS2, GNG11, CX3CL1, HRAS, CREB5, PIK3R3, TAP1, CDKN1A, TRADD, AKT3, IFNA10, CCL4, HLA-A, PLCB3, IL6, PIK3R2, GNG5, HLA-F, MAP2K6, PLCB4, ADCY7, ITPR3, CCL4L2, CXCR4, GNAI2, FADD
Column: ppat.1012555.s016.xlsx-Viral_infection-Human_cytomegalovirus_infection

Genes (7): IL13, CXCL11, BMP6, IRF2, ISG15, TNF, CCL2
Column: ppat.1012555.s018.xlsx-Sup_Figure_7b-Sup_Figure_7b

Paper: PMC11426526 (part 9 of 9)
